Gene lists read by software from the paper's tables and supplementary files (Rummagene). Names were converted to human gene symbols, whatever the organism studied; row order is not kept.

Genes (50): ACSL4, ACTBL2, API5, APMAP, ARL3, C1orf21, CA2, CCDC124, CCNYL1, CLCC1, COTL1, CS, CWC15, DDX39A, DNASE1L1, ECHS1, EIF3H, EPB41, EXOSC3, EXOSC7, G3BP2, GATA1, GDI2, HDAC2, HDAC5, HNF1A, IMPDH1, KCTD12, MRPS18B, MTREX, NCS1, NEFL, NUP153, PALM, RAP2B, RBM7, RBM8A, RHOB, RPL35A, RPL37A, RSPRY1, S100A8, SARNP, SEC61A1, SNU13, SUGT1, TACC3, UPF1, ZCCHC8, ZDHHC5
Column: can-21-4362_supplementary_table_s5_supptable_st5.xlsx-Sheet1-Gene
Caption: Result of HDAC5 mass spectra  Click here for additional data file

Paper: PMC9755957
